Paper: PMC9302318
Source: Rummagene, which extracts columns of genes from supplementary tables. Genes are given as human symbols even where the study used another organism, and not in the table's order.

Column: medi-101-e29453.nxml--Gene_symbol
Caption: The 5**2**  Core targets of GZD-MPSSTAT3PPARGARPTENCTNNB1
Genes (5): TP53 AKT1 ESR1 ALB MYC

Column: medi-101-e29453.nxml--Gene_symbol_1
Caption: The 5**2**  Core targets of GZD-MPSSTAT3PPARGARPTENCTNNB1
Genes (5): AR STAT3 PTEN PPARG CTNNB1
